Paper: PMC11919687
Gene lists read by software from the paper's tables and supplementary files (Rummagene). Names were converted to human gene symbols, whatever the organism studied; row order is not kept.

Column: 41587_2024_2232_MOESM5_ESM.xlsx-AG_Specificities-Unnamed_2; 41587_2024_2232_MOESM5_ESM.xlsx-Feuil1-Unnamed_1
Genes (12): APELA, XPR1, MAGEC2, NDUFB4, MAGEC1, NHLRC2, SMC1A, PCNX2, MAGEA10, MTMR4, MCTS1, AVL9

Column: 41587_2024_2232_MOESM6_ESM.xlsx-DEA_res_2_save-Unnamed_1; 41587_2024_2232_MOESM6_ESM.xlsx-Feuil1-Table_S4_TRTpred_signature
Genes (165): LYST, LTB, IGFLR1, UPP1, MS4A1, MATK, APAF1, CTSD, NLRP1, KLF3, HAVCR2, EPHX2, AUTS2, MYBL1, SLC2A3, PHC1, AHI1, C1orf162, TC2N, CD27, GRAP2, RFFL, BTG2, GZMK, AOAH, JARID2, DNAJB1, GLUL, TMEM123, DIP2A, TIAM2, MGAT4A, TRAF5, CXCL13, KIR2DL3, RIPOR2, GLIPR2, ALDH3A2, TNF, DPP4, WARS1, ANKRD35, GPR183, CDK14, DKK3, PDCD1, TCF7, KLF2, VCAM1, MTSS1, PHLDA1, CTU2, TIGIT, S100A10, JUNB, ZFP36L2, IFI16, PBXIP1, ENC1, RIN3, SIRPG, PLEK, FUT8, CD300A, BTNL8, SNX9, STAT3, CYRIA, UHMK1, UBR2, CD226, PARK7, PLPP1, CBLB, KLRC2, CXCR5, PMAIP1, EPHA4, TNS3, TSHZ2, TOX, FOS, ANXA1, TNFRSF1B, P2RY8, PLXDC1, RYR2, SARDH, GZMM, NOTCH1, RCAN2, MCUB, PKM, CXCR4, CLNK, RGS1, NBL1, KIR2DL4, SORL1, CD40LG, KLRG1, CRYBG1, ZNF79, CCL3, AFAP1L2, SATB1, PRIM2, PIP4K2B, SEMA7A, PTGDR, CAMK4, LAG3, ADGRG1, DUSP4, IL7R, AIP, ITGAE, CCDC57, MBP, FAM3C, SNAP47, ITM2C, KLHDC7B, G6PD, PRF1, TNFRSF9, ADRB2, SRP54, CD7, KCNA3, RERE, S1PR5, SLC39A10, BIN2, LAT, DGKH, TPRG1, GYG1, KLRC1, RPA3, UBE2F, RBM23, PPP2R2B, TRUB2, S1PR1, FGR, GIMAP5, FCRL6, MCM6, PDLIM1, ADAM19, RBPJ, SELL, SSRP1, CTLA4, ITGA5, NPC1, RASSF3, LYAR, GIMAP7, ZBED2, HAPLN3, PRKAG2, AHNAK, PON2

Column: 41587_2024_2232_MOESM9_ESM.xlsx-Fig_1_E-Unnamed_6
Genes (32): TCF7, AOAH, SELL, SORL1, LAG3, IL7R, CTLA4, LTB, ITGAE, JUNB, HAVCR2, CXCL13, PTGDR, TNFRSF9, TIGIT, KLRG1, FOS, GZMM, PDCD1, CXCR5, CD40LG, CCL3, PRF1, TC2N, TOX, VCAM1, ZBED2, CD27, KIR2DL4, CXCR4, STAT3, GZMK

Column: 41587_2024_2232_MOESM12_ESM.xlsx-Fig_S3_C-Unnamed_1
Genes (490): MGAT4A, CD82, RYR2, SLC2A8, ETV1, MRPL33, GLO1, BACC1, ERN1, GNPTAB, GZMM, APOBEC3G, ITGA1, FAM3C, MIS18BP1, TNFRSF1A, TC2N, HLA-DRB5, SYTL3, CAT, VAMP5, RASAL3, MOB3A, SEC61G, ALOX5AP, ELAPOR1, ADAM19, G6PD, NBL1, IL7R, BTN3A2, CCS, RIN3, PRKAG2, TNFSF14, ITGB1, FOSB, NME2, C1orf162, MYO1E, CD7, PLAAT3, CD3G, AKAP5, MT-ATP6, SLAMF7, MAST4, ILK, PHPT1, NLRP1, AUTS2, GSDMD, PTPN6, ZGPAT, PBXIP1, SAMSN1, CCDC57, GPR68, CALCOCO2, BTNL8, RPS28, GRINA, CAPG, DAXX, SIRPG, ITGB7, RORA, RBM4, CCL5, LTB, GLIPR2, RPA3, TSHZ2, PCID2, TMA7, PRDX3, SORL1, SMC4, GCHFR, TMEM14A, MYO1G, UBL5, ADRB2, NUDT1, STAT3, CXCR6, HLA-DPA1, TMSB10, KLRC2, GZMB, S100A10, ITM2A, PMAIP1, PON2, ARL3, BTG2, LYAR, ATP10D, RNF19A, CDKN2A, PDIA4, MS4A6A, CD200, SLA, HLA-DPB1, CASP1, CKS1B, BTLA, THEMIS, HMOX1, ASF1A, MLEC, ARL6IP1, CD300A, GIMAP7, LMO4, CCL4L2, EID1, NUDT5, WARS1, RHOC, AHNAK, DAPK2, KIR2DL4, PLSCR1, MKI67, STXBP2, CDK2AP2, CYRIA, RCAN2, CCL3, POLR2G, LCP2, CTSW, LAYN, SERF2, CCL3L1, NR3C1, CXCR5, SIT1, SATB1, HCST, IFI6, ITGAL, RASSF3, EIF4EBP1, SPATA4, KLF3, SDHA, TIGIT, NEK1, HM13, SLAMF1, GATA3, GIMAP1, THRAP3, PITPNC1, PLPP1, SYNGR1, APOBEC3C, GSTO1, DUSP4, MRFAP1L1, TRAF5, FKBP1A, BACH2, ARRDC1, HMGN3, CBLB, PHC1, GYG1, FIBP, EEF1G, PPP2R2B, SNX9, HAVCR2, CXCL13, AOAH, PTMS, CD226, CTSC, GRAP2, TMEM123, DKK3, BATF, CCDC69, CCDC85B, IL2RB, CALM3, MYO1F, FCRL6, SNAP23, ISG15, IL2RA, HAPLN3, TOX, RIPOR2, TRAF3IP3, ALDH3A2, IL6ST, PPM1M, ACO2, HLA-DQA1, C22orf39, PLEKHF1, SLFN5, JUNB, DGKH, EPHA4, HLA-DRA, CD40LG, CD63, ARPC1B, NSMCE1, MCM5, IL4R, HADHB, TPI1, CTU2, APAF1, SARDH, CAV1, MBP, ITGA5, FOS, AIP, FGR, STOM, HLA-DRB1, CALHM2, TSEN54, APEH, NPC1, KIR2DL3, SLC2A3, CLNK, KDM5D, TBC1D10C, YPEL2, CSGALNACT1, KLRC1, SYNGR2, NKG7, MT-CO2, SRI, PDHB, TADA3, PDIA6, PCED1B, MTSS1, DIP2A, CD8B, LMCD1, FXYD2, NOTCH1, CHST12, CARD16, RPL21, CAPN1, CD27, KCNA3, ACAA2, SH3BP1, SLC1A4, DNAJB1, HSPA6, PTTG1, DNPH1, ADGRG1, PKM, CD8A, SNAP47, KLRB1, C14orf119, ITGAE, CTNNB1, GIMAP5, ENC1, MT-ATP8, PLEK, MT-CYB, TSPAN14, MTG1, CDK14, UBE2F, SLC4A7, SLF1, CARS1, TIAM2, JARID2, MYBL1, MYL6, ZNF79, LYST, PHLDA1, RARA, CTSD, GIMAP6, MYL6B, ECH1, MATK, NAP1L4, TYMS, TNFSF10, GPR25, PLEKHO1, TNFSF4, GAPDH, CSNK2B, S1PR1, SUSD3, TNS3, CD74, SSRP1, BST2, CLIC3, GNG4, NCF4, CD3D, CD2BP2, ID2, CRYBG1, ARHGAP9, LAT, OXNAD1, CCPG1, SRP54, TNFRSF18, MPST, IFI35, ABHD6, GNLY, IFI16, PARK7, MCM6, CD9, MT1F, HOPX, CDC25B, MYADM, DHRS3, UHMK1, SASH3, CCM2, RDH10, RERE, NMB, ETFB, PIN4, SP140, PRIM2, POLR3GL, CD38, KLRG1, HDLBP, ACP5, MCUB, ZFP36L2, HSPA1A, PDLIM1, GZMA, PTGDR, LSP1, NUSAP1, ANTXR2, TSTD1, MYC, EFHD2, MT-CO3, KRT86, RFFL, ABTB1, LBH, NR6A1, LAG3, JAML, AKNA, CST7, SELL, TNFRSF1B, INPP5F, TRIM21, PIP4K2B, AFAP1L2, GPR183, NELL2, TSG101, MRPL16, PDCD1, TPRG1, CCR7, COMMD6, GLUL, MAP4K1, AHI1, HECTD2, TNFRSF4, CAMK4, SLC39A10, RBPJ, GOLGA8B, DPP4, CD70, TRUB2, SKA2, RBM23, RUNX2, GALNT2, HSBP1, P2RY8, C12orf75, TAP1, UBR2, TSPAN13, MS4A1, SEMA7A, CXCR4, MGAT1, TOX2, EIF4A1, LSM2, CSF1, ENTPD1, PLEKHA1, UCP2, GZMK, HLA-DMA, S1PR5, TNFRSF9, HTRA1, FAAP20, COMMD8, TUBB, PYCARD, KLF2, RPL41, PERP, CTLA4, DDX3Y, ACTA2, XAB2, ANKRD35, ITM2C, RPS4Y1, CRIP1, C1orf21, ORAI3, KLHDC7B, TMEM204, EPHX2, IQGAP1, IGFLR1, RGS1, TBC1D4, TNF, GPM6A, LPCAT4, DYNLL1, GADD45B, HIPK2, LRRN3, NLRC3, VCAM1, TESPA1, DGKZ, PTPRCAP, ANXA1, FUT8, PLXDC1, IL27RA, PIK3CD, IL16, GOLIM4, ASB2, CUEDC2, CD55, ABI3, PRF1, NHS, BIN2, CCL4, CHN1, ZBED2, GEM, TCF7, CCDC50, SLA2, STAM, RAB27A, MANF
